Source: Rummagene, which extracts columns of genes from supplementary tables. Genes are given as human symbols even where the study used another organism, and not in the table's order.

Genes (35): ARL4C, B3GNT3, BICC1, C12orf75, CLDN4, DBN1, DCDC2, DDR1, DSG2, ENO3, GOLM1, HES4, HOMER2, ID1, IGSF1, ISYNA1, KIF12, KRT7, LTB, MFSD1, PNMA1, PRR15L, SEL1L3, SFXN3, SLC37A1, SLC44A3, SOX4, SOX9, SPINT1, STK3, TCEAL9, TEAD2, TGFB1, TMEM51, TNFRSF21
Column: 12672_2025_3152_MOESM2_ESM.xlsx-Sheet1-Table_S1_Prognosis_of_key_genes_for_hypoxia

Paper: PMC12297064
